Paper: PMC10894219
Gene lists read by software from the paper's tables and supplementary files (Rummagene). Names were converted to human gene symbols, whatever the organism studied; row order is not kept.

Column: 41467_2024_Article_45995.nxml-Table_1-Overlaping
Genes (15): FN1 PSMA1 CPN2 PON1 KNG1 F5 ECM1 CD5L ITIH4 PLTP F13B GPLD1 APOB SERPING1 A2M

Column: 41467_2024_45995_MOESM5_ESM.xlsx-Protein_Quantiative_Statistics-Gene_Symbol
Genes (446): AMBP ATP6V1A RHOA ALAD GPX3 FCGR3A MBL2 NID1 SLC2A3 MAN2A1 LDHB MME PSMA5 CRTAC1 FTL C1QTNF3 TSPAN9 VTA1 H2BC18 APOH LTB4R FGA PSMB4 APOL2 SAA2 SLC7A1 PSMA7 SERPINA7 TXN BCHE NCDN TNC A2M TMEM63B ALDOA C9 KRT2 CPN1 ADH1B ITGAL NHERF1 AZGP1 ITGA2B PSMA3 PIGR KRT10 TUBB3 HGFAC SH3PXD2A PGLYRP2 HRG FN1 SERPING1 GNB2 FGG LCK C1QB LYZ CLTC RAB10 RAB4A FGL1 ORM2 CPN2 ITIH3 DERA TUBB APOC2 F10 GANAB TUBA1A CDC42 HLA-DRA TMSB4X COL6A1 SPP2 CFB SERPINA1 LAMP2 HLA-C APOA4 ADARB1 NAPSA HSPA5 GDI2 ANG BTD ADH4 C10orf62 CAT SDCBP PXDN CA1 MYCT1 TSPAN2 CETP KRT1 ATP6V1B2 SERPIND1 FCN3 SERPINA6 SLC4A1 VTN CRP TFRC IGLL1 COMP GNB1 CNDP1 ATP6V0A1 EEF1A1 SERPINA3 CD82 TTN SLC11A2 FLOT2 CD81 ITGB1 RAN ATP6V0D1 GGT1 TGFB1 CLCA1 AHSG FTH1 NT5E TLN1 CP C6 MST1 EMILIN1 TMEM9B LTF HMCN2 S100A9 LCA5L PLXDC2 VWF ATP1A1 PZP BAIAP2 YWHAB EPB41 IFITM2 C3 HBG1 HOXC6 ABCB9 S100A4 BASP1 APOA1 CFI DBH APOC1 RAP1B ERN1 F12 SELPLG F13A1 CLEC3B C1QC AGT PSMA1 CTTN CD47 DPP4 SERPINF2 EXTL2 RAB3C APOB GLIPR2 SLC44A2 PF4 ACTG2 NSF ERMAP CD109 TTR GSN HBB ADAM10 PLG GNAI2 HEG1 COL6A3 TUBA4A COLEC11 DCD APOL1 APOE CPB2 SLC43A3 TPI1 A1BG ANPEP C4BPB HABP2 PSMB1 S100A8 PSMA4 VCP VPS4B FGB CRISP3 RBP4 CD99 ARRDC1 F8 ITLN1 AP2A1 FLNA TUBB2A MAN1A1 ATP6V0A2 COLEC10 ATP1A3 XPNPEP2 HP ILK C1S ALDH16A1 C8A SYP KRT18 MRPS9 F11R ATP2A1 HLA-B FCER1G RETN CFHR5 SERPINA5 F2 LOC102723407 MYO16 ATP2A2 OLFM1 OIT3 MMRN1 THBS1 SERPINC1 GNG5 LGALS3 CD14 RAB14 KRT16 PPBP HLA-DRB1 C7 OLFM4 SLC29A1 SYT1 PRDX6 PSMB8 FETUB WDR1 C5 ITGA6 PDCD6IP ITIH1 IGFALS KRT5 SERPINA4 LUM PFN1 STEAP3 PON3 LRG1 TSPAN4 PLTP CD48 CLTA ATP5F1B BLVRB CD9 CNTNAP2 ST8SIA4 TUBB4B HSPG2 CHMP1B CFHR2 PTTG1IP LYVE1 ENO1 UBA52 IGLL5 C4BPA ARHGAP4 BSG KLKB1 GC VAMP3 CFP F13B LTBP1 TUBB4A ITGB2 MASP1 PSMB6 CD44 HBE1 ANK1 ATRN SLC1A5 FBN1 AFM CD53 FLOT1 CFHR1 TFG MASP2 ADAMTS13 HBD APOM FERMT3 ITPR3 ANGPTL6 CA2 SAA4 MFGE8 MARCKSL1 OTOG PSMA6 C1RL PPIA ECM1 GPRC5C SNCA EFEMP1 YWHAZ DHX9 EMCN RFFL RAC2 C1QA CFH LOC102724971 ADIPOQ SLC2A1 EBF1 FCN1 C5AR1 ALB EZR LGALS3BP ITGB3 ICAM3 PROS1 APOC3 GP1BA MYADM C8G RELN KRT9 FBLN1 H1-3 LCP1 FCN2 HSPA8 RALA ITIH4 F9 KNG1 MYH10 ITIH2 APOD STOM PROZ PRDX2 TGFBI CHMP4B H2AC20 CAP1 CLU CD59 F5 CD5L PSMA2 PRG4 EHD1 ARHGDIB CPNE8 CORO1A SERPINF1 CAMK2A HLA-A SELL RPS16 APCS FCGBP PON1 PI4K2A APOF SH3BGRL3 SFTPA1 HPR CLIC1 SLC3A2 GAPDH RHAG KRT6A AQP1 SLC14A1 PM20D1 TRIM58 EPB42 SFTPD LPL CPS1 APOA2 FUT4 GPLD1 CAMP RPL35 LIMS1 ANGPT1 PKM PARVB NCAM1 RPS10 CD2 MSN ASS1 CD36 ORM1 STX7 F11 PSMB5 TF LPA LBP MVP CNOT8 ACTB FAM151A BCAM C8B MOGS B2M CFL1 TSPAN14 C1R GRXCR2 C2 HPX IGFBP3

Column: 41467_2024_45995_MOESM7_ESM.xlsx-Sheet1-Gene_Symbol; 41467_2024_45995_MOESM8_ESM.xlsx-Sheet1-Gene_Symbol
Genes (28): F9 PSMA1 RALA PDCD6IP A2M ITGB1 YWHAB SFTPD FETUB SLC43A3 MME FN1 CD59 SAA4 ANGPTL6 ECM1 KNG1 DERA GPLD1 APOC2 ANPEP F5 CPN2 ARRDC1 PLTP ANG CD5L FTH1
